Paper: PMC7704916
Source: Rummagene, which extracts columns of genes from supplementary tables. Genes are given as human symbols even where the study used another organism, and not in the table's order.

Column: v1.xml--Gene_symbol
Genes (22): FGFR2, NEUROG1, GATA4, HES1, KLF6, GATA3, SOX17, KLF2, SOX9, TULP3, GATA6, ASCL1, TWIST1, PROX1, MYOG, PDX1, FOXG1, HNF4A, FOXA2, SNAI1, CDX2, RUNX1
